Gene lists read by software from the paper's tables and supplementary files (Rummagene). Names were converted to human gene symbols, whatever the organism studied; row order is not kept.

Genes (1043): ENPP1, TUSC3, UCP2, RBPJL, PCDHAC2, FTL, SELENOM, S100A10, CPXM2, ELN, ELMO1, ANPEP, SYNPR, SIGLEC11, FAM217A, VTCN1, SCNN1B, CHAD, PPP1R36, CXCL6, RADIL, ENTREP1, CRLF1, PARM1, HTR2B, LRRC19, LMTK1, HHLA2, PLA2G2F, SIGLEC16, CD86, TGFB2, DCDC2, ENTPD3, CPA5, COL8A1, KCND3, PLD1, SLC3A1, SLC38A5, PLA2G2A, IGFBP3, REG3G, GUCA2B, TCEAL2, SEPTIN9, SH2D7, AOC1, C7, LAMA4, ZNF804B, KCNK10, GXYLT2, ZNF423, CECR2, MYRIP, POU2F2, MCOLN2, IL22RA1, SYT14, ZFPM1, ADH1C, FOXF1, EFS, F8, LAMB4, FGF12, MAN1A1, SLC1A2, SLC38A4, ELAPOR1, LAMA3, FGF18, XKR4, FAP, PTF1A, TLL2, RPL13A, TGFBR3, VSTM4, SFRP2, NOVA1, HS6ST2, SLC4A4, C12orf75, EBF2, IYD, ITGA5, HLA-G, GGT1, KLK13, SERPINA1, RHBG, LRRC32, CBS, ADCY5, MYH7, CXCL12, AVEN, OLFM2, PGM1, SPP1, GLYATL2, SLC1A5, AKAP19, HSD3B2, CPB1, STEAP3, BRSK2, CAVIN3, NRP1, SPRR2F, SLC43A1, TUBB2A, GHRL, APBA2, ACSM6, B3GALT2, LPA, TENT5C, CXXC4, CD84, CELA3A, SLC7A11, CCR7, C2CD4B, ST3GAL1, SH2D2A, HSPG2, HSD17B13, NTRK2, SYP, FGFR3, SYN2, CREB3L3, PDE5A, TTYH3, AFAP1L2, MYZAP, OTULINL, KANK4, COL15A1, ABCA8, AQP8, SORD, LRRC2, CD248, COMP, XKR9, COL4A4, FGF21, PHYHIPL, C5, PCBP3, IGFBP7, PIWIL2, RYR2, LRFN2, FOXA3, DDX4, ENPEP, FXYD3, IGSF3, EMP2, ZG16, THPO, CSF3, PYCR1, AZGP1, PNCK, PPP1R14A, EFHD2, FST, DMD, PM20D1, SLC16A12, REG4, CCRL2, PCED1B, LYZ, PHACTR1, VIM, NEFM, FOXL2, KCNJ3, ARHGEF4, SCAMP5, CELA2A, TMEM204, CNKSR2, GPR150, PRSS12, LRP4, AGT, RCN3, PLVAP, CELA3B, ALK, MEP1A, MECOM, AOX1, AQP12A, NYAP2, TMEM63C, DIPK1C, HRH2, CLDN18, HTR3A, COL4A3, KIF1A, DOCK10, ADAMTS3, C2CD4A, DDC, GATA2, CCL17, ALPK3, ACTN2, EMX1, FAM181B, JCAD, XK, LRFN1, ITLN1, COL26A1, SHISAL1, PCDHA11, GPR83, SPX, KCNJ8, IL17C, ADCY1, DNAJC12, TNC, RPL36, ASNS, OOEP, CCDC196, FKBP11, IL23R, XYLB, PRDM1, CD163L1, CHSY3, RTP3, PGGHG, WNT9B, CCDC88A, TMEM52, PPFIA3, ANKDD1A, AIF1L, ADM2, SCUBE3, ID4, LAMA5, KCNE4, ULBP1, SERPINA5, DDX43, KBTBD12, MAG, COXFA4L2, P2RX1, TMC2, DPP10, IRAK3, MAST3, INHBC, AGTR1, MXRA7, KCNQ5, VRTN, ITIH5, SORL1, TPST2, CBFA2T3, TOX3, SGCD, MUC1, SLC7A2, PROM1, C6, SPMIP5, CEACAM16, GLIS3, VSIG1, F3, ARHGAP10, AEBP1, EPHA3, SHC3, NEFH, BATF3, THBS2, SLC2A3, AKR7A3, TMEM178B, GCAT, NHSL2, IL31RA, MYPN, SLC22A11, RHPN2, MYLK2, PAPSS2, ELF5, SERPING1, POPDC1, GNG4, BCL2L15, RNASE1, SSTR1, CSRP3, MT1X, MT1G, EPHB2, SLC39A8, EPB41L3, IL16, SMIM31, CCNO, SUCNR1, DOK6, PLAAT3, SLC9B2, RANBP3L, HEY2, CPA3, NPHS1, RTL9, CD300A, GALNTL6, GHR, PRDX4, ZNF541, KCNE3, MT1H, CACNB4, UGDH, SPINK5, NUCB2, SFTPB, MTUS2, LTF, HCN1, ISM1, MT2A, PNLIPRP3, SDC1, PFKP, SCUBE2, SCN4A, ADTRP, AMY2A, SLC44A5, TRIM31, FAM174B, KLB, HOXC4, MEF2C, LHFPL5, STARD8, CHST6, MYOM1, PLXND1, PAX9, ITGB7, ASPA, FLT1, SERPIND1, ACOX2, PNLIPRP1, PDGFRB, RASIP1, PIP5K1B, NRXN2, KCNK5, B3GNT7, FUT1, PI15, RAB3D, TENM3, PMEPA1, AKR1C1, SEMA3F, RPS18, CFTR, TRIM74, SATB2, PCDHA10, S1PR3, PTPRZ1, CD4, SYNE1, COCH, SLC17A9, LYVE1, EPO, EOMES, HS6ST3, SLC6A11, NUDT19, HEYL, CRYBA2, GSTA3, CEBPA, ADH1B, SKAP1, APOBR, SLC39A5, BNIP5, ACHE, KCNV1, INHBE, ANGPTL2, ADAMTS19, HAMP, GSTA2, NUPR1, ACP5, CSDC2, SH2D6, PTCHD3, CD34, UGT1A6, LMOD1, ZNF215, TBX3, CES3, TMPRSS9, PLA2G1B, CD74, PRPH2, SLC9A3, SYTL1, CHRDL2, COXFA4L3, SLC13A2, MAMDC2, RNF125, RNF112, MMP7, PCDHA12, ADD2, SIX4, MMP15, CYP27B1, NCCRP1, PRSS1, C10orf71, PDGFD, NANOG, SARDH, PODXL, ITPRIPL1, SNTG2, TBX2, CRP, RPS6KL1, REG3A, SRPX, SCGN, RPL10, PPP1R3C, LGI2, SYPL2, FITM1, SULT1B1, SLC34A2, F11, TMEM74B, DIRAS1, SLC26A1, ALDOB, DPEP1, KRT23, CAPN8, IRAG2, ERG, OLFML2B, ERO1B, ALDH3A1, AKAP7, TMOD1, FAM240C, KIAA1755, ACKR4, CCDC172, NOS1, MXRA5, PAIP2B, MT1M, ANKRD62, CTH, FBP2, PDGFRL, ATP4A, MOCOS, KCTD15, APOBEC1, PCDHA13, C17orf107, WNT5A, TUBA1A, GPER1, JPH1, LAIR1, FOXP2, CALB2, ASB4, RPS6KA6, MYBPC3, NUDT10, FZD2, TMEM82, TRIM50, SLC27A2, KIF7, EPB41L4B, MUC3A, ADGRD1, GALNT17, ABCA12, LGALS4, LBP, GIMAP7, SLC13A3, AFM, SERPINI2, ADAP2, KLF15, TMED6, MT1HL1, CTRC, HOXB7, ALB, C19orf38, ARHGAP9, ATF5, LY96, DLGAP3, CCKBR, NRG4, MCIDAS, PRDM8, CD22, ADA, CPA1, KRT86, BTNL8, CPVL, CCDC69, FAM90A1, NRCAM, AKR1B10, ADAMTS2, SELE, SHOX2, CLPSL2, AQP12B, SLC22A9, ITGB5, ISLR, RASSF6, COL1A2, CHRM3, NID2, MCAM, DLL1, CD200, NETO2, CALHM5, ASCL5, ITIH4, RBPMS2, MSC, GPHA2, LDHB, WWTR1, SYT15, CCL2, HOXC9, CEACAM7, H2BC11, SYCP2L, MSI1, KCNK3, CCL22, XBP1, ANKH, DEF6, CSF1, KCNJ5, ANO4, MUC4, EDNRA, FBN1, COL4A2, QPRT, CTHRC1, STUM, MSX1, KIAA1614, TMC1, PDE3B, LFNG, PKHD1, ERMN, BTNL9, IGSF10, ABCC6, SPINK1, CDHR5, GLI2, KCNH4, ZNF536, SLITRK4, A2M, MGST1, SRM, ABAT, ABR, G0S2, SLC6A12, BASP1, TRAF5, CYP17A1, IGF1, INSC, PDE3A, NMUR1, SLC25A21, NPNT, TLR4, PTGER4, PLPP2, TP73, HPN, ANKS4B, CCDC110, ZNF648, CHRD, CTNNA2, PDIA2, TMEM97, PCDHB4, PRSS23, CLXN, DEPDC7, MYOZ2, CYTIP, FTCDNL1, USHBP1, COL5A2, PCDHGA3, GCNT1, CHAC1, PTP4A3, PCDHB13, LEF1, HPX, TMEM131L, FGF10, ALDH1A3, PTPN22, COL3A1, SERPINF2, AGRN, APCDD1, CACNA2D3, PRODH2, SAMHD1, DAPK2, DNAJB9, ADAMTS4, ZEB2, ATP2A3, CYP19A1, SLC22A23, MAP3K5, GPT2, RASGEF1A, KASH5, SLC7A8, HMGCS2, CLPSL1, FKBP5, FRAS1, RTN1, TTC6, ARHGEF6, MTHFD2, GDF15, SPACA3, CATSPERB, MOGAT1, MATN4, HEG1, FBLN2, SERPINI1, NOTCH2, C11orf96, TGFA, CUZD1, SCD5, NRG2, ONECUT2, RPS12, PDZRN3, TAC1, KCNAB2, ANXA10, TRIB2, TMEM108, ATP8A1, CALD1, APLP1, KLK14, MYMX, PLPPR4, NWD2, RETREG1, S1PR5, SLC25A48, PGC, GPR155, COL18A1, BCAT1, CPA2, BCHE, CYP2E1, KCNN2, C4orf54, RIMS1, MKX, PCDHA6, BGN, PRUNE2, SYTL5, CELF4, LGALS3BP, MELTF, CDCA7, LSAMP, IL32, RGS16, KRT19, C4BPB, ST6GALNAC3, PLA2G10, FAM13A, CEL, ZFHX4, LAMC2, ADGRA2, TRABD2A, CBLN1, ITM2A, MSI2, IHH, CGREF1, MAP3K15, GFRA1, ERP27, SDR16C5, CTRB2, NOTCH3, ECE2, TCF4, BCL2L14, SIX2, IRF8, E2F8, DERL3, IZUMO1, CYB5A, MYH6, MTTP, AQP1, PCDHB15, SERPINB2, NKX3-2, MGAM2, ADAMTS12, GATM, ASB16, SLC25A15, TEX11, SYCE1, PCDHB12, THRB, STEAP1, TYROBP, C8A, SLC8A2, ARHGDIG, LIF, TRPV2, ALDH1L2, PLCB1, IGFN1, PKIB, BMP8B, SAXO5, CTRB1, PEX5L, POU2AF1, LRRC31, SERPINF1, IGFBP2, CLPS, PLTP, SEC16B, PSAT1, TRHDE, FGG, ST6GALNAC1, GFI1, SEPTIN5, CELA2B, RASD1, PCDHB8, SLFN11, ERC2, HOXB6, AKR7L, PNLIP, LMO3, GLS2, PAX2, CDH11, LPAR3, LEAP2, TSPAN8, CUX2, PAM, LGALS2, TMEM47, ID1, GPC3, RBP7, SMOC1, RAB3B, TM4SF4, SLC35G2, AKR1C3, AGMAT, PON3, CNTNAP1, ALOX5AP, HSD17B3, GALNT13, KLK1, BHLHA15, CSMD3, ACKR2, CAMK2N2, RAB3C, RBP2, ESR2, GATA4, ABCC9, NCKAP1L, C2, LRRC15, SLCO2B1, REG1B, PLPP7, GJC3, NRP2, CXCL17, MAT1A, CD93, IL12RB2, RELL1, HHIP, COL6A3, SIX1, CCNE1, CHST11, DCN, DPF3, GNMT, MYBL2, DMGDH, SLC35G1, PLAAT5, ACER2, TNFAIP2, PRSS3, TINAGL1, SLC16A1, THEMIS2, TMEM45A, RGS10, C2orf66, CEACAM6, FSTL1, EPB41L1, STRIP2, ARHGAP6, H2BC15, SEL1L, ANGPTL3, LOC441239, MUC6, AMY2B, GP2, TMTC1, TRIM73, EFCC1, AMHR2, KHDC1, SRGN, KIRREL2, MCOLN3, TMEM200A, BICC1, CNTN1, C16orf89, SCG5, SNTB1, SCN1B, TTYH2, IL19, ACADL, CDH6, MMP1, CAMKK1, PROX1, REG1A, PCDHGA1, RBM20, KANK3, EMILIN1, GPR160, GRIP2, IGFBP5, SLC30A2, DPP6, KCTD14, KCNJ16, ASB11, AGAP2, SULT1E1, PCDHAC1, GAS6, EGF, SFRP5, RPS2, MUC17, CX3CL1, LZTS1, GRIK2, NT5C1A, AADAC, CCN2, PCDHGA2, COL5A3, GSTA1, C8B, SLC22A31, SGK1, RGS11, VNN1, MT1A, SKIDA1, PRR35, DHRS2, SPSB4, MEST, PKD2, NIBAN1, TFPI2, GLI3, COL4A1, PITX1, TPRG1, KRT80, GDF6, LUM, MFAP2, TMEM266, LANCL3, TRPV6, KLK11, CSF1R, TRIM54, GALNT7, GUCA1C, AHNAK, CSF2RA, PELI1, HTRA3, FBXO2, KIF12, CPA4, FSCN2, SYCN, SLITRK1, CSTA, SPARC, SULF1, VIPR2, HCK, SLC6A8, FTCD, CCND2, SSC5D, EPHA10, CCDC181, VCAM1, WIPF1, ADAMTS9, SLAMF7, IGSF1, ICAM2, NUDT11, SFTPA2, CALCB, MGAT3, UGT2B7, GADD45G, PAK3, FGL1, SLC4A8, GLP1R, SLC2A14, FUT2, UST, ANK2, COPZ2, MYB, ADAMTSL3, A1CF, SLC1A4, SLC16A10, FCGR2A, FNDC5, DAAM2, PARVB, RARRES2
Column: 41418_2021_771_MOESM1_ESM.xlsx-Map1-LogFold_changes
Caption: from a pancreatic islet donor program. The cells were fluorescently labeled with the acinar-specific FITC-UEA-**1**  Supplementary Table 1

Genes (1044): SIGLEC16, CSF1, CCL17, LPAR3, TMEM63C, SGCD, NEFM, SERPINA1, ENTREP1, DMGDH, AGMAT, EPOP, PNCK, LZTS1, AIF1L, COL26A1, SLC38A5, TOX3, APLP1, TMTC1, PCDHB8, PRPH2, LGALS3BP, KCNN2, ITGB7, FLT1, FTCDNL1, HCN1, EPHA3, LMOD1, TENT5C, SIX2, MT1A, CRLF1, EMX1, HTR3A, PDIA2, SFTPA2, CHRDL2, ERP27, HSPB9, PCDHB15, MTHFD2, RPS12, PRSS3, SLC17A9, C12orf75, GCNT1, MCAM, SYCE1, STEAP3, GATA2, PKD2, TLR4, PAPSS2, GLS2, SULF1, AKAP19, CXXC4, ANXA10, ITGB5, KLK11, GJC3, TBX3, KRT23, TTC6, VRTN, ACADL, NUDT11, CD93, COL8A1, PGGHG, ZNF215, DLL1, CCL2, HOXB6, C5, STUM, SLC13A3, NRXN2, TP73, EFHD2, GPT2, DCN, BCL2L15, CAMK2N2, PDGFRL, AKR1B10, THRB, PLTP, CYP27B1, KCNH4, FKBP5, SLC6A11, IGFBP7, SLC25A15, MTTP, TGFA, KCNV1, DAPK2, ECE2, PLAAT3, KCNAB2, KIF1A, TMEM82, MKX, GFRA1, PHYHIPL, HRH2, RADIL, PNLIPRP3, ADAMTS12, SERPINI2, MYH6, ADM2, GPHA2, PKHD1, F3, NUCB2, CELA3A, LGI2, HMGCS2, TTYH3, PCED1B, CYP17A1, CACNA2D3, ITLN1, MSI1, RBPMS2, IHH, MCIDAS, SLC22A11, HSD3B2, HOXB7, SLC1A5, TENM3, SPACA3, USHBP1, BGN, KCNJ3, KLK14, VSIG1, CGREF1, AKR1C1, FBP2, BCHE, ITIH5, DNAJB9, LAMA3, F8, FGL1, RPL13A, EDNRA, ACHE, CHSY3, FOXA3, SHISAL1, SLC7A11, LUM, GPR150, ICAM2, S1PR3, TEX11, APBA2, MSX1, DERL3, STEAP1, CUZD1, CUX2, ADGRD1, ADH1C, CELA2B, RBM20, CDH6, FKBP11, OTULINL, GUCA2B, GXYLT2, EPO, ZEB2, ADCY1, ALDH3A1, MXRA5, VCAM1, HSD17B13, ADAMTSL3, AGTR1, ATP4A, SCN4A, ASCL5, ADAMTS4, CD86, PDE3A, PGC, NKX3-2, NT5C1A, PIP5K1B, CPA4, SDC1, CPVL, FAM174B, SLAMF7, DMD, EPHA10, CBFA2T3, RPS6KL1, TINAGL1, MYOZ2, PNLIPRP2, SLC30A2, SLFN11, HTRA3, SLC34A2, PARVB, ELF5, STRIP2, IGFN1, ADTRP, CRP, OLFM2, MUC6, GATM, SERPING1, DDC, SHC3, LAMA5, FZD2, MUC1, PRDX4, ABR, SORL1, ANKRD62, SLC8A2, ELAPOR1, INSC, RNASE1, IGSF1, ZG16, PEX5L, PDE5A, NEFH, LIF, MT2A, C4BPB, GFI1, SLC39A8, LAMC2, PM20D1, COCH, KBTBD12, FOXF1, ALDH1L2, FGF21, SLC13A2, C8B, PLXND1, INHBC, PTCHD3, LEF1, ADA, TPST2, MYOM1, CLXN, RBPJL, FITM1, CES3, C2orf66, CNTN1, HS6ST2, CPA5, ADAMTS2, SLITRK1, CSMD3, TMEM204, MAG, MGAT3, SPP1, TRAF5, MYBL2, AOC1, COXFA4L2, SLC9A3, TMC2, THPO, C8A, MMP7, UGDH, ID4, RYR2, SLC35G1, FGG, TMEM178B, SLC39A5, GGT1, IGFBP3, SCAMP5, MEF2C, XBP1, PPP1R14A, PROM1, HPN, FRAS1, ENTPD3, MUC4, ALOX5AP, CALHM5, SLC27A2, SH2D2A, KCNK5, GHR, SH2D7, KCTD14, LRRC32, GALNT17, COL1A2, LY96, TGFBR3, TRIM50, PTP4A3, PCDHAC2, LAIR1, GPR160, FTL, PIWIL2, PDGFRB, MYRIP, B3GNT7, IL32, PRODH2, ADAMTS3, RPL36, NTRK2, CD248, PI15, MT1G, C19orf38, BASP1, CTRB2, BHLHA15, CYP2E1, SLC4A4, SLCO2B1, TRIM73, CEACAM16, SCUBE3, RASGEF1A, GNMT, FAM181B, XKR9, AMY2B, TAC1, TTYH2, MAMDC2, DEF6, ACER2, SMOC1, KCNJ8, SCGN, SERPINF2, JCAD, ZNF804B, MSC, PODXL, IL22RA1, TCEAL2, ACKR4, ABCA8, REG1A, COPZ2, VIM, MYLK2, LTF, CCN2, INHBE, SLC25A21, SKAP1, MT1M, HS6ST3, CPB1, TYROBP, LRRC19, SLC1A4, GDF6, LPA, ID1, COL15A1, TNC, PCDHA12, HSD17B3, RAB3C, MT1HL1, ULBP1, CSTA, REG3G, DCDC2, RANBP3L, MOCOS, TRABD2A, CTRB1, SFTPB, PTF1A, XKR4, CFTR, FAM90A1, ANKH, SULT1E1, ASB11, POU2F2, CCDC69, GALNTL6, CPXM2, IRF8, TCF4, CHST6, CHAD, MATN4, HOXC4, TRIM31, MYH7, SYCP2L, AFAP1L2, TRPV2, MEST, GLI3, CYTIP, SPSB4, NRG2, TRHDE, PAK3, COL4A2, COL4A4, AKR7L, CXCL17, CHRM3, AQP1, PDGFD, NPNT, CSDC2, HEY2, SULT1B1, ADCY5, KIF12, CELA3B, NOVA1, C16orf89, TMEM266, SEPTIN5, SLC1A2, MAP3K5, PCBP3, CCND2, LHFPL5, TMED6, CD4, LGALS2, PCDHB12, GHRL, SEMA3F, RBP7, CHN2, SYN2, THEMIS2, ARHGAP10, CCL22, RGS16, ABCA12, PCDHA10, RPS18, ALDOB, DOK6, ANGPTL3, ADAMTS9, CD300A, CALCB, ITPRIPL1, KLF14, GRIP2, AKR1C3, PITX1, SCD5, RGS11, ITIH4, F11, SLC4A8, KCNJ16, TFPI2, ITM2A, CCRL2, SELE, TMEM74B, IL31RA, KLF15, TMEM45A, SLC9B2, G0S2, C17orf107, ABCC9, SKIDA1, NRCAM, PHACTR1, FBLN2, FST, SSC5D, IL16, CACNB4, HHIP, DDX43, PCDHGA1, XK, SLC7A2, DPF3, C2CD4A, IRAK3, ARHGEF6, ACSM6, FCGR2A, BRSK2, SAMHD1, SLC35G2, MUC3A, PRSS1, KIAA1755, AEBP1, ESR2, PCDHAC1, PON3, MCOLN3, ACOX2, MELTF, CHRD, SYNE1, PROX1, CSF1R, AQP8, SPARC, BNIP5, PRR35, LRP4, CD74, LRRC31, AQP12A, LMTK1, NCCRP1, FXYD3, CELA2A, HHLA2, MAT1A, CREB3L3, IL17C, ATP8A1, CALD1, LANCL3, CDH11, TRIM54, BTNL8, CELF4, SPON1, LFNG, SLC22A31, FGF18, ACTN2, IL23R, CCDC181, COXFA4L3, PLA2G2F, COMP, KCNE3, FAM217A, IGFBP2, TMEM97, MUC17, SLC43A1, CAPN8, SERPINF1, APOBR, RAB3D, MOGAT1, FUT1, SLC16A10, COL4A3, CDCA7, LRFN1, CDHR5, SH2D6, KRT19, PDE3B, RPS2, TRIB2, NUPR1, FGFR3, ZNF536, PRSS12, ALK, SLC2A3, GRIK2, GSTA1, CX3CL1, SYT14, SPRR2F, AQP12B, WWTR1, SFRP2, TMOD1, AGRN, CCDC196, SDR16C5, TLL2, SPINK1, KHDC1, HEG1, NWD2, H2BC15, AADAC, HTR2B, SYPL2, PLPP2, COL6A3, ABCC6, ELMO1, FTCD, EMP2, KIRREL2, RIMS1, AGT, P2RX1, TNFAIP2, SSTR1, CSF3, WIPF1, SORD, BTNL9, CECR2, ZNF648, POPDC1, SUCNR1, GCAT, ANO4, NMUR1, PRDM8, TGFB2, PRDM1, KASH5, ELN, PGM1, RPS6KA6, MT1X, GAS6, RELL1, PPP1R36, ENPEP, SHOX2, CHST11, EPB41L1, CRYBA2, COL5A2, LBP, CD34, ONECUT2, PCDHA13, ST6GALNAC3, FOXP2, NOTCH2, DIRAS1, DLGAP3, CD163L1, NANOGP8, SPX, LDHB, HLA-G, SCNN1B, VTCN1, GNG4, VSTM4, ERO1B, MGST1, NHSL2, ERC2, PARM1, SLC38A4, FGF10, PAX9, H2BC11, GLYATL2, IL19, KANK3, STARD8, PNLIP, C7, ST3GAL1, ZFPM1, FAM13A, UGT2B7, GDF10, MCOLN2, CLPS, ACP5, PFKP, TUBA1A, EOMES, PELI1, PLA2G10, MT1H, NUDT19, LMO3, ANGPTL2, FSCN2, PCDHGA3, TSPAN8, SEL1L, ZNF541, SERPINA5, C11orf96, PAIP2B, C10orf71, HEYL, CCDC88A, PLPP7, CAMKK1, PLCB1, IGSF3, TMEM108, BCAT1, FNDC5, COL3A1, BCL2L14, PLA2G2A, PSAT1, ANKS4B, NUDT10, RARRES2, GIMAP7, SYP, ENPP1, UCP2, RCN3, NIBAN1, ST6GALNAC1, ADGRA2, ASPA, HSPG2, SLC26A1, GPC3, PAM, GUCA1C, HAMP, SCG5, AZGP1, DAAM2, SFRP5, PTGER4, KRT80, KCNQ5, IGFBP5, KRT86, CPA1, BICC1, FBN1, CEACAM7, CYB5A, KLK13, GLIS3, XYLB, UGT1A6, PMEPA1, OLFML2B, CEACAM6, MYBPC3, CSF2RA, C2, CAVIN3, ANK2, ITGA5, REG4, SYTL5, KIAA1614, RTL9, NRP1, LYVE1, PDZRN3, CPA3, HPX, CBLN1, NOS1, MAN1A1, COL4A1, TRPV6, SLC2A14, NYAP2, LRRC2, ALDH1A3, THBS2, PKIB, MEP1A, E2F8, IRAG2, IGSF10, AGAP2, LAMB4, ADH1B, GADD45G, TRIM74, SRGN, ASNS, DPP10, CHAC1, VIPR2, SLC44A5, PCDHA6, DPEP1, A2M, LSAMP, PTPRZ1, PLA2G1B, OOEP, FAP, ADD2, GP2, UST, ZFHX4, MECOM, TMEM200A, APOBEC1, NANOG, PLD1, LYZ, SNTG2, EGF, REG3A, PCDHA11, RGS10, PTPN22, NRG4, GPR155, RHPN2, EBF2, MXRA7, GSTA3, GLP1R, MSI2, SAXO5, ABAT, SRM, LRRC15, SLC25A48, EMILIN1, SERPINB2, FBXO2, PNLIPRP1, SEC16B, LAMA4, CEBPA, IL12RB2, AVEN, SRPX, B3GALT2, CD22, NPHS1, SIX1, REG1B, EPHB2, TUBB2A, DIPK1C, GPR83, SLC7A8, SYCN, KIF7, PYCR1, CYP19A1, KLK1, MMP1, AKAP7, CCNO, RASD1, SLITRK4, LRFN2, ARHGEF4, C6, RPL10, GALNT13, PAX2, KCTD15, ARHGAP9, ATP2A3, GDF15, ISM1, WNT9B, HCK, TM4SF4, PRSS23, EFS, SLC6A8, JPH1, COL5A3, EPB41L3, NETO2, PLAAT5, TMEM52, PCDHGA2, ACKR2, IZUMO1, DHRS2, C2CD4B, FSTL1, EFCC1, KCND3, RBP2, TBX2, MYZAP, PLVAP, SIGLEC11, CLPSL2, RAB3B, ASB16, GATA4, SLC22A9, CD84, A1CF, SLC6A12, ATF5, RHBG, WNT5A, AMHR2, CCDC172, SCUBE2, KCNK3, ARHGAP6, ALB, PPFIA3, KCNE4, MTUS2, CNTNAP1, TMEM131L, ANKDD1A, GPER1, RETREG1, CTNNA2, SLC3A1, AFM, QPRT, KCNJ5, RTP3, RTN1, VNN1, CCNE1, S100A10, EPB41L4B, DEPDC7, MYB, CALB2, NRP2, CCKBR, SYTL1, RASSF6, SERPIND1, ADAP2, PRUNE2, SLC16A12, CCDC110, SLC22A23, KANK4, CTHRC1, DNAJC12, MFAP2, CD200, NID2, CXCL6, CPA2, PCDHB13, SIX4, SPINK5, MYPN, SYT15, RNF112, TMPRSS9, CBS, RNF125, CATSPERB, CLDN18, PCDHB4, S1PR5, IGF1, SYNPR, PPP1R3C, ALPK3, CTRC, SLC16A1, AMY2A, CLPSL1, SNTB1, SARDH, CXCL12, AKR7A3, MMP15, APCDD1, SCN1B, NCKAP1L, GSTA2, DOCK10, COL18A1, DPP6, AHNAK, KCNK10, SEPTIN9, DDX4, CTH, TUSC3, CNKSR2, HOXC9, BATF3, LGALS4, IYD, GALNT7, CEL, TMC1, ZNF423, NOTCH3, ERG, POU2AF1, ANPEP, TPRG1, BMP8B, TMEM47, ARHGDIG, KLB, GLI2, RASIP1, ASB4, SPMIP5, LEAP2, FUT2, ERMN, ISLR, SGK1, CSRP3, MAP3K15, ADAMTS19, CYP2B6, MAST3, SATB2, SERPINI1, AOX1, FOXL2, CCR7, FGF12
Column: 41418_2021_771_MOESM1_ESM.xlsx-Map1-Unnamed_1
Caption: from a pancreatic islet donor program. The cells were fluorescently labeled with the acinar-specific FITC-UEA-**1**  Supplementary Table 1

Paper: PMC8408219
